Paper: PMC12309571
Source: Rummagene, which extracts columns of genes from supplementary tables. Genes are given as human symbols even where the study used another organism, and not in the table's order.

Column: jir-18-10029.nxml-Table_1-Gene
Genes (5): FABP4, GAPDH, IFITM1, MZB1, TNFRSF17
